Source: Rummagene, which extracts columns of genes from supplementary tables. Genes are given as human symbols even where the study used another organism, and not in the table's order.

Genes (129): HSPA8, HAS3, RRS1, CARD9, POLE4, LRRC59, ZMYND15, IVL, CYCS, SLC20A1, ZPR1, DPH2, RRP8, RAN, CXCL1, AREG, H2BC21, ODC1, MAFF, ADAMTS4, RIT1, IMP4, DDX28, TUBB, TFAM, CXCL2, S100A9, CCDC59, PTP4A1, RBM8A, NOP56, NIP7, ID1, MYRF, MAT2A, GCC1, TLNRD1, XBP1, TRMT10C, FGFBP1, KCNJ14, MCL1, CH25H, NCOA7, PHLDA1, SOCS3, CDKN1A, SERTAD1, UBE2S, PUS3, SNX5, CSRNP1, PHLDA2, PMAIP1, SNAI1, THBS1, TIMM8A, TNFRSF12A, RTEL1, DPH3, IL36G, TRNT1, GADD45A, IFRD2, IL1B, HBEGF, IRF7, H2AZ1, ZNF593, MRPS17, PIM2, DDX21, PPIF, KRT16, RNPS1, ILF2, GRPEL1, PCF11, MYD88, PLPP5, ISG20, PIF1, SELE, BYSL, CCN1, PLK3, POLR2D, SLC2A14, PAK1IP1, NMB, NR4A3, SPRR1A, EPHA2, CDC50B, SFN, NR4A1, POLR1C, EIF2B2, MPZL2, NDUFAF4, PRKAA1, S100A3, IL20, BOD1L1, DYNLL1, CKS2, SLC30A1, HNRNPA0, RGS16, RBM4, DUSP6, RAMACL, HAS1, ETS2, LDLR, NXT1, TRMT6, GDF15, HYAL2, THUMPD1, IL6, SLC25A25, TOE1, VMP1, FOSL1, SERP1, PLEKHO2, NXF1, NOLC1
Column: pone.0010776.s001.xls-Table_1-Table_S1_Genes_UP_regulated
Caption: genes as “DOWN” for both 2 J/cm2 and 4 J/cm2 irradiated samples (Fig. 3A, **Table S1**)  Genes UP regulated/Genes DOWN regulated.(0.03 MB XLS)  Click here for additional data file

Genes (65): ZNF609, ZFP64, ARHGEF26, SLC2A1, BCL11B, PRKCZ, EFNA1, DACT2, NUP35, AUTS2, BCL6, APCDD1, RIN2, TOM1L2, WNT4, CAMK1D, COP1, TACC2, GPT2, GLIS1, TNFAIP8, JARID2, EXPH5, RASAL2, PARD3, OVOL2, MEGF9, RXRA, ZNF395, TP63, FGFR3, PUM2, KCNMB4, BICRAL, FOXJ3, SPPL3, PPP2R3A, PPP2R5A, BCL11A, ELL2, TLE4, RASSF3, EMP2, VAV3, BMAL1, MAF, WDR70, CDK6, DIP2B, RAPGEF2, TNFRSF19, BTG1, IMPA2, TSPAN5, MRTFB, FGFR2, SLC38A2, BCAR3, GAS1, ANKS1A, KDM6A, CCDC6, FAM117B, MAP3K5, OTUD1
Column: pone.0010776.s001.xls-Table_1-Table_S1_Genes_DOWN_regulated
Caption: genes as “DOWN” for both 2 J/cm2 and 4 J/cm2 irradiated samples (Fig. 3A, **Table S1**)  Genes UP regulated/Genes DOWN regulated.(0.03 MB XLS)  Click here for additional data file

Paper: PMC2874014
